Paper: PMC10179076
Gene lists read by software from the paper's tables and supplementary files (Rummagene). Names were converted to human gene symbols, whatever the organism studied; row order is not kept.

Column: ijms-24-08309.nxml--Gene_SNP_Major_Minor_Alleles
Genes (9): PLCE1 TBX2 BAG6 HFE STN1 ATP2B1 RGL3 CERS5 ARHGAP42
